Source: Rummagene, which extracts columns of genes from supplementary tables. Genes are given as human symbols even where the study used another organism, and not in the table's order.

Genes (12): CITED2, DIXDC1, GPR149, KMT5A, NOS1, PIK3CB, RARRES1, SASH1, SBNO1, SLC30A9, STK36, TAAR2
Column: WJCC-12-503.nxml-Table_6-Gene

Paper: PMC10841941
